Paper: PMC5470852
Gene lists read by software from the paper's tables and supplementary files (Rummagene). Names were converted to human gene symbols, whatever the organism studied; row order is not kept.

Column: uomf_april_16_2017_41493_s1_table_bbi.xls-Parser_tblastN_SeqLmjF_Com_hit-Unnamed_4
Caption: gathered together in a single Excel spreadsheet that we used as a dashboard (see **Table S1**)
Genes (15): ATP1A3 ATP7B CBR4 COQ3 GDE1 GLUD2 GLYR1 HYLS1 NIT1 PREP PUS3 SLC9A8 THNSL1 TM7SF2 TXNRD1
